Source: Rummagene, which extracts columns of genes from supplementary tables. Genes are given as human symbols even where the study used another organism, and not in the table's order.

Genes (5): C2, C3, C4A, CD1A, CD2
Column: fneur-08-00672.nxml--Lesion_location
Caption: the cervical region and four of them (40%) were observed at thoracic level (Table **2**)  General information about the 10 individual patients included in this studyC1T7C3C2T11C4T8T6

Paper: PMC5742471
